Paper: PMC12382140
Gene lists read by software from the paper's tables and supplementary files (Rummagene). Names were converted to human gene symbols, whatever the organism studied; row order is not kept.

Column: 12931_2025_3332_MOESM5_ESM.xlsx-all_data-Genes
Genes (1092): CPNE3, HLA-DRB1, PSMD9, MACROH2A1, COL12A1, BSG, PRMT1, ACO2, CLIC4, LAMB2, RPL3, CSK, PARVA, CNP, POSTN, FLOT1, CMBL, LONP1, P4HB, CRTAC1, PSMD1, SCAMP2, CSTB, COL1A1, MAT2A, HNRNPR, RAB13, HAAO, SH3GL1, KHSRP, GNAI2, PSMB9, DNAAF3, PRELP, AZGP1, SUN2, AFG2B, ANXA2, PSMB1, CAPZA2, PCMT1, TRAPPC3, CAVIN2, SNX1, LAP3, CAVIN1, PPM1F, EVPL, H4C4, ARPC2, ITGAV, COL5A1, LMO7, YWHAB, DCN, FLNB, PKM, MTDH, DDAH2, SERPINB12, HNRNPD, HMGB2, SKIC3, GGT5, GPNMB, F12, EPN1, FLG, EIF3B, DEK, RAD50, CYFIP1, MIF, CSNK2A1, TUBB2A, ABHD14B, HNRNPL, MYOF, RPS4X, CYB5R1, JUP, UQCRC1, COL14A1, DECR1, PRPH, MAT2B, GNA13, LRG1, PSME1, SRI, ALYREF, USP5, EML2, EPB42, HRG, ARHGAP1, SERPINB9, ACAN, PGM1, CFAP251, CAPN2, HDGF, YWHAQ, DDX17, PGRMC1, CCT5, HNRNPUL2, RPL28, DLAT, CLU, AOC3, ANXA3, RAB18, LAMC1, S100A6, PSMC6, TGM1, SEPTIN11, PPP2CB, WARS1, TUFM, LRPPRC, MSN, SRSF6, MARCKSL1, OGDH, ARHGDIB, CTBP1, OGA, PSMA6, RPLP2, SRSF3, TPM2, ETFA, PSPC1, FABP5, CCAR1, VWA1, WDR1, XRN2, EXOC3L4, RPS25, PON1, SNX18, CAPZA1, FLNA, EML4, MAGT1, GNAI3, IDH3A, GDI2, HIBCH, PSMA3, FSCN1, GSTO1, IL4I1, PSMC2, KRT6A, AKAP12, COTL1, HMGB1, UBA1, SEC61B, FUBP3, KHDRBS1, APMAP, BLMH, ALDH1A1, RHOG, GNAQ, CDC37, OGN, RPS16, NDUFS1, DSG1, SRSF1, ETHE1, ACLY, STING1, ENO1, SEPTIN8, SPTAN1, COLEC12, ITIH4, FARSB, TAP2, TSTD1, NUCB1, CORO1C, MYO5C, CA3, HYOU1, RPLP0, DLST, YWHAH, KRT19, CNOT12, CS, NDUFV2, LPP, ACAT1, PSMD2, ACIN1, FBL, STX12, SEPTIN7, PHGDH, CAP1, FABP4, RPL19, DCTN2, GYG1, RPL27A, PDLIM1, ENPEP, LAMA2, COL3A1, HSD17B4, GSS, COL1A2, HIP1, GPI, AIFM1, ILF2, SERPINA3, LTBP4, HAGH, H1-1, PTX3, SNRPD2, FAH, MECP2, DHX15, SACK1H, ACADVL, DNAAF5, ATP5PO, A1BG, ANXA11, RPL18, GPD1L, GLO1, RAB10, KRT7, TUBGCP2, CAPZB, KRT8, TPM3, TEKT4, CCDC124, OLFML3, AHCYL1, SRSF10, HAL, FASN, CD44, EPRS1, RALGAPA2, CRKL, CKAP4, REPS1, HSPE1, SNX6, PFN2, TMEM109, ELN, VCAN, HNRNPC, PYGB, DYNC1H1, SFXN3, PSMA5, F9, RTN4, LMAN2, SERPINF1, TPM1, ACTN4, APRT, APEX1, RPS11, HEBP2, SPARC, EIF4A2, EIF3A, LSAMP, PGAM1, PMVK, GALE, XRCC5, RPS14, OXSR1, CCAR2, TKFC, PRKG1, NONO, COPS8, RPN1, RPS9, MYL12B, PLS3, AGO1, UGGT1, ROCK2, SEC24C, RAB5B, TRIM28, MATR3, HSDL2, CPB2, CBR1, HNRNPA2B1, MAPK1, TGFB1I1, MAOB, CD248, ANXA5, SNRNP70, FCGRT, TPPP3, HRNR, APCS, SERPINA1, LSM2, AFG3L2, ALDH2, PPM1B, CC2D2A, CCDC88C, VWF, PRDX1, AGR3, DHRS7, ACAA2, COL4A2, ALDH4A1, PDCD6, RPL8, PTGFRN, SLC25A24, AHNAK, GRB2, LRRC47, SEC31A, RPL7, MYH10, HCLS1, LEMD2, IQGAP1, SORD, SSR4, PPP1R12A, RPS7, DHRS4, SND1, VPS4B, RPL35, TNS2, HSPD1, ARPC4, PCYOX1, RPS13, PTGIS, TCP1, SERPINB3, LMNB2, MAP1B, CAPN1, NHERF1, SPON1, AEBP1, TOR1AIP1, ZYX, RPL24, CCT2, IL36G, PDIA3, EPHX1, COL2A1, DDX21, ALDH3A1, PDLIM2, ERP44, CTNND1, RPS26, RAB1B, PSMD12, KPNB1, CCT4, COL6A3, LSM3, NASP, H6PD, NAXE, ZC3HAV1, AK2, DDB1, ADIRF, PRPSAP2, PAFAH1B2, PDHA1, OXCT1, FKBP2, GMPPA, ACTA2, SLC25A12, AGR2, PCBD1, RAB25, PRKCD, FKBP3, CAND1, AKR1A1, ANXA4, CNPY2, NES, H1-10, RPN2, MPO, CES1, PEPD, GDI1, LMNB1, HADH, EIF4A1, MYH11, RBMX, CPNE1, TBCB, UBB, SQOR, SARS2, MAP4, TXN, CCDC13, EMILIN1, PHB2, AP2B1, GSTP1, ADD1, NPM1, ESD, SCARB2, BCAM, ANXA6, SNX3, TSPO, ACOT2, PEBP1, HNRNPH3, XRCC1, SACM1L, PA2G4, RPS5, CDC42, HLA-A, NDUFA13, RAN, PURA, ITGA6, RPL13, EEF1G, GOLGA3, CRTAP, IMPDH2, ATP6V1B2, TMX1, SYNM, MAOA, HEXB, SYNE2, ALDH9A1, POR, SON, ELANE, DSC2, TOLLIP, GGH, AP3S1, ATP5F1E, LAMA5, LYZ, ALDOC, NAMPT, AHSG, CCT8, GNAI1, MFAP2, MT-CO2, CANX, TMX4, NAP1L1, CPA3, TKT, RPS10, STAT1, ASS1, ATP6V1A, CRIP2, CDH13, IARS1, RPL11, SMTN, ILK, DSP, SFPQ, RPL22, LHPP, GET3, UBE2V1, TYMP, RPS8, MFAP4, SLC25A6, LAMP1, NPEPPS, PSMB10, CLIC1, LCP1, STS, DNAJA2, CTSB, SRRT, AK1, ANP32A, GFUS, FBP1, TPM4, PLEC, PDCD6IP, EIF2S3, PALM, ARCN1, SRSF7, CDV3, RACK1, RDX, EFL1, ITIH1, RO60, SNTB2, PSMD4, TPP2, PPP2R1A, PFKL, LASP1, QSOX1, RAC1, PSMB8, EZR, XRCC6, KPLCE, HPX, AHCY, EIF5, LNPK, SLC25A3, CTSD, CD74, VDAC2, NPNT, PACSIN2, GSTM2, TLN1, LGALS1, USP14, EIF6, AIP, FAM120A, PFAS, CAPS, SNRPD1, AKAP9, AOC2, RPA1, AP2A1, RPL23A, TUBA1B, TNS1, BGN, SRP14, SAMHD1, ORM2, SERPINB6, STMN1, LDHA, PSMD5, CTSZ, DHX9, LGALS7B, TGM3, PPIB, SFTPB, DDAH1, RPL30, HP1BP3, NUMA1, MYH9, HLA-DRA, RPS20, RBM39, CYB5A, NIPSNAP2, LGALS3BP, ALDH7A1, APEH, GPX3, IDH1, AKR7A2, PTBP1, SLC25A13, NAGK, LAMB1, ESYT1, SYNGR2, MTHFD1, COL6A6, HSPA5, FLII, RCN3, EFTUD2, UFL1, NEDD8, SBDS, MYH14, DDX3X, LRRK2, TOP2B, LRP1, IDH2, NRAS, CASP14, ANXA1, SORBS1, ACP1, NCCRP1, PFKM, RAB1A, RRAS, LMNA, CTBP2, SNX2, ARHGDIA, NUCLEOLIN, UBE2N, SOD2, TMT1A, ARF4, PHF3, PCBP1, NSFL1C, ARF3, AFP, PGM2, KARS1, MTAP, JAM3, RAB11A, GSR, EEF1D, RHOT1, B2M, MOB1B, TMPO, CP, NDUFS3, SH3BGRL3, PSMA4, HADHA, UBXN1, STIP1, GLUD1, PSMB2, CDH5, VARS1, OTUB1, RPL6, CPSF6, ORM1, PHB1, PDIA4, PSMA1, ITIH2, PRDX4, RBM14, DNM2, HDLBP, NUCKS1, VASP, INPP5E, FKBP1A, CSRP1, HADHB, NDUFC2-KCTD14, SNRPB, RAB5C, PGM3, PRKAR2A, PLIN3, GNG12, SF3B2, NHERF2, ETFB, PRPF19, VDAC1, TTN, DCTN1, UCHL1, VTN, SEC11A, MPDZ, EHD1, MYO1C, NDUFB4, AP2M1, CSPG4, PRKDC, RPL14, MYG1, ITGA5, ALDH6A1, TRA2B, FLOT2, PROCR, RPS28, TAPBP, NSUN2, PSMD8, PRPF8, SERPINH1, CALM1, QKI, PPA1, COPA, RPL12, CBR3, RPL26, CAV1, MRC2, PTK7, TGFBI, LCN1, GNA11, RPL15, FBLN5, SF3B3, CYB5R3, STX4, DDX39B, UQCRFS1, FUBP1, SEPTIN9, PICALM, MDH1, MRPS22, ALOX5AP, ECHS1, ABI3BP, TRIP12, RNH1, EPB41L2, RPS2, PIP, RNPEP, SOD3, XPO1, ASPN, COL5A2, PSMD3, RPSA, HNRNPA1, LUM, HSD17B10, RAP2B, KANK2, RAB23, TALDO1, DDX1, KRT15, VCL, CLIC3, CLTC, TBCA, RPS12, S100A11, FKBP9, SLC2A1, COPG1, CCT3, HNRNPA3, PTGR1, LGALS3, PARK7, KRT6B, SNRPD3, LAMA4, NID2, RRBP1, S100A9, RALY, BKGD, CILP2, CTNNB1, H1-0, PKP1, TPSB2, MYLK, EIF3F, FTL, FLG2, CCT6A, SH3BGRL, DEFA1, PDIA6, FMOD, TLN2, BLVRA, COL6A2, PKLR, RUVBL1, UBQLN4, SHMT2, COL21A1, GIMAP4, PABPC1, EIF4H, PGLS, GAA, ELAVL1, COL18A1, MACROH2A2, VAT1, PSMB6, MYADM, PSMC5, GBP1, KRT5, CORO1B, MDH2, RAB8B, HNRNPDL, UTRN, ITGB1, CNDP2, GALM, FBN1, CCT7, YWHAE, RAD23B, TUBB6, AGRN, TXNDC5, GLIPR2, SEC22B, STT3B, ACTR3, PAXX, RSU1, CLTA, TAGLN, ATP1A1, RPL4, IRF2BP2, VTA1, TNXB, KRT17, TUBA4A, PREP, TFG, SRM, DCD, EIF4A3, GC, GART, CD47, PRKCSH, RPL7A, VWA5A, ECM1, PXDN, EIF3CL, DDI2, PCBP2, PDLIM7, STAT3, PSMA7, ARPC1A, DPT, CHCHD3, TMEM43, JPT2, PABPN1, NID1, NARS1, STAB1, PSMC3, HNRNPM, HEBP1, UBA2, CRIP1, SH3KBP1, PPL, PARP1, DDX5, COL5A3, GPS1, PSMB4, ATIC, DPYSL2, GNB1, H1-4, ANXA7, SMC1A, SEPHS1, ERAP1, ABCF3, ARPC3, BPIFB1, PSMA2, DARS1, ARG1, SYNPO2, RSPH4A, PSMD11, LBR, TP53I3, ECH1, UGP2, DCXR, ADD3, SERPINB1, NAP1L4, ROPN1L, EIF3L, DPYSL3, RCC1, GSTM1, PDAP1, NME3, UGDH, CAVIN3, AK3, GNAS, CTSG, OSTF1, DES, ACTN1, SERPIND1, RPS15A, TUBA3C, MYL6, HNRNPA0, MTCH2, RCC2, RAB7A, ACTR1A, ATP5F1B, TUBG1, CSE1L, GALK1, CALML5, ACTA1, HK1, FN1, EHD4, NACA, RPLP1, AKR1B1, CUTA, COL6A1, S100A4, HARS1, PDCD4, YWHAG, ENTPD1, CTNNA1, CEP135, RIC8A, CRYZ, NOP56, ARL6IP5, MMP2, PGRMC2, LIMCH1, CRK, FERMT2, CLTB, UFC1, COL15A1, S100A8, MOGS, MYL4, AZU1, EHD2, CALML3, SNRNP200, FBXL8, NIT2, ARGLU1, GANAB, SPTBN1, GCLC, RPL10A, RBM12, RAB2A, TMED9, SNX12, PIGR, VCP, PYGM, EIF2S1, SIPA1, GPX1, VPS35, ATP5F1A, PDLIM3, DNAJB11, YOD1, ADH1B, GLS, BDH2, CKB, PSMB3, SUPT6H, GLOD4, MPST, RPL31, HSP90B1, SSBP1, TMED10, FBLN1, COPB2, LOC102724594, DDOST, CNN1, CDC5L, MVP, NENF, CALD1, GIMAP1, KBTBD11, PRDX3, LARS1, EEF2, ITGA1, RPL27, STX7, PDHB, ADSL, TPP1, EMD, AGT, NIBAN2, SUMF2, GCN1, TINAGL1, EIF4G1, RPS23, RAD23A, NAPRT, H1-5, CALU, VIM, OLFML1, ME2, DERA, HSPG2, SEPTIN2, ISYNA1, RTN1, CAPG, PML, PPIA, RHOA, ATP5F1D, RPS6, PRDX5, LTBP2, FLNC, SRRM2, TUBB, RUVBL2, CIRBP, LAMP2, DDT, CORO1A, RPL29, NFIB, MCAM, PTPRU, KCTD12, SART3

Column: 12931_2025_3332_MOESM6_ESM.xlsx-Sheet2-leadingEdge
Genes (12): MMP1, OASL, NDUFC2, CAV2, BMP2, TFAP2B, OLR1, TNF, ADCYAP1, FCGR1A, PPARG, IL1A

Column: 12931_2025_3332_MOESM6_ESM.xlsx-Sheet2-Column1
Genes (12): RETN, ABCA1, COMP, MPC1, RAB31, SLC5A5, MSR1, OASL, CRTAM, GAD1, CASP5, CXCL11

Column: 12931_2025_3332_MOESM6_ESM.xlsx-Sheet2-Column2
Genes (12): OXTR, CXCL11, SNAP91, KRT5, SDHD, OLR1, TJP1, ENPP2, CD80, CA2, SH3GL2, LAMP3

Column: 12931_2025_3332_MOESM6_ESM.xlsx-Sheet2-Column3
Genes (12): IFIT3, PLIN2, MFAP5, BMPR2, CLDN16, BANK1, SPOCK2, FDX1, ALOX15, ADGRE1, TPD52, SPI1

Column: 12931_2025_3332_MOESM6_ESM.xlsx-Sheet2-Column4
Genes (12): CNIH2, C1QA, KRT15, NDUFB6, SERPINE1, NCR1, ADAM10, IFIT3, MARCO, GREM1, CXCL10, FABP4

Column: 12931_2025_3332_MOESM6_ESM.xlsx-Sheet2-Column5
Genes (12): CXCL6, PCSK1N, IGSF6, NRIP2, IFIT2, P2RY14, NDUFA5, SMURF2, LPL, VAMP4, MEFV, APOC1

Column: 12931_2025_3332_MOESM6_ESM.xlsx-Sheet2-Column6
Genes (12): ABCA1, RIGI, IFI27, RHOT1, SERPINA1, AQP9, HNF1A, NEK2, LAMP2, CAPG, PRRX1, SPTBN1

Column: 12931_2025_3332_MOESM6_ESM.xlsx-Sheet2-Column7
Genes (12): CCR1, XIAP, TCP11, PHYH, BATF2, SNX2, COL11A1, CD36, CXCL10, GDNF, FCER1G, CYBB

Column: 12931_2025_3332_MOESM6_ESM.xlsx-Sheet2-Column8
Genes (12): RPS6KA3, SFRP1, APC, INHBA, DLK2, IFIT2, TMPRSS6, ALAS1, ORM1, OAS1, TEKT2, OPRK1

Column: 12931_2025_3332_MOESM6_ESM.xlsx-Sheet2-Column9
Genes (12): HSPA4L, SFRP4, IDO1, KCNA3, B2M, S100A9, SNAP23, ABCB11, NOS2, TGFB1, MTRR, ACADL

Column: 12931_2025_3332_MOESM6_ESM.xlsx-Sheet2-Column10
Genes (12): CASP1, SMAD7, FFAR2, ICAM1, CD36, MYOT, KRT18, CRLF1, TNNI3, CYP4B1, HSD17B10, FGR

Column: 12931_2025_3332_MOESM6_ESM.xlsx-Sheet2-Column11
Genes (12): RAB2A, PGM1, CXCL11, ACAA1, GMFB, SECTM1, GBP4, KLRD1, CCNA1, UBE2D3, NR4A2, IGFBP3

Column: 12931_2025_3332_MOESM6_ESM.xlsx-Sheet2-Column12
Genes (12): GCA, GPX3, IFI27, SLC31A2, FURIN, PACRG, ETFA, SOX10, CTHRC1, IRF1, ICAM1, CTSC

Column: 12931_2025_3332_MOESM6_ESM.xlsx-Sheet2-Column13
Genes (12): LAMP3, FBLN2, CPM, ITGB2, BATF2, FNTA, RAB14, SULT1A1, SAMD9L, KLHDC8A, PCSK4, PDHX

Column: 12931_2025_3332_MOESM6_ESM.xlsx-Sheet2-Column14
Genes (12): LDHB, FPR1, C3AR1, TRIM33, SPP1, SCG3, BMPR1B, LIFR, C1QC, STX12, NCF4, BST2

Column: 12931_2025_3332_MOESM6_ESM.xlsx-Sheet2-Column15
Genes (12): CCL24, EHD1, CNTFR, IL13RA2, CD47, SPOCK1, IFNGR1, B2M, RHOA, TIMM8B, XCL1, TMX1

Column: 12931_2025_3332_MOESM6_ESM.xlsx-Sheet2-Column16
Genes (12): INHBA, FBLN1, KLF10, CASP1, TNNI3, CCRL2, NPHP1, B2M, PPT1, MGLL, ATP6V1E1, PTPRC

Column: 12931_2025_3332_MOESM6_ESM.xlsx-Sheet2-Column17
Genes (12): QDPR, IL6, PRF1, MDH1, CCNA1, PPM1A, ABCA1, IFI44L, GNGT2, BET1, ACKR5, CASP1

Column: 12931_2025_3332_MOESM6_ESM.xlsx-Sheet2-Column18
Genes (12): IFIH1, VAMP7, APLP2, COL1A1, SLC2A5, IL12RB1, RIBC2, MGST3, CXCL10, MARCHF1, SKI, PIK3R5

Column: 12931_2025_3332_MOESM6_ESM.xlsx-Sheet2-Column19
Genes (12): STX7, PLEK, GPR65, HSPB8, TAP1, COX17, YBX2, ARID4B, CXCL1, GBP4, CX3CL1, PCDHB1

Column: 12931_2025_3332_MOESM6_ESM.xlsx-Sheet2-Column20
Genes (11): SLC19A1, IGF2R, CDH2, PDPN, LTA4H, HLA-G, SPTBN2, TMEM140, COX7B, CCNB2, IFNGR2

Column: 12931_2025_3332_MOESM6_ESM.xlsx-Sheet2-Column21
Genes (12): SLC25A5, ICAM1, ITGAM, STAM, TPD52, CLGN, NNMT, LPCAT3, PSMA3, P2RX6, CD86, BMPR1A

Column: 12931_2025_3332_MOESM6_ESM.xlsx-Sheet2-Column22
Genes (11): IL18, KRT1, TKT, IRF1, FOXC2, PTAFR, NCOR2, RAB5A, PHF7, ATP5F1C, HLA-C

Column: 12931_2025_3332_MOESM6_ESM.xlsx-Sheet2-Column23
Genes (12): OAZ3, SAMD9L, LYPD3, ATP6V0B, CAT, HLA-DRA, FKBP1A, COL7A1, IL15, FPR1, CTSS, CLN5

Column: 12931_2025_3332_MOESM6_ESM.xlsx-Sheet2-Column24
Genes (12): PIK3R5, RAB22A, ACAA2, LRRC15, C2, ZC2HC1C, ANGPT1, UGT2B17, PPP1CA, EPSTI1, BST2, LY86

Column: 12931_2025_3332_MOESM6_ESM.xlsx-Sheet2-Column25
Genes (12): M6PR, PDLIM4, ATP6V1F, NCAPH, PCSK9, CSF2RB, CALCRL, CSF1, TGFBR1, CD151, ETS1, ACTC1

Column: 12931_2025_3332_MOESM6_ESM.xlsx-Sheet2-Column26
Genes (11): NTF3, CD86, COL3A1, RASGRP1, DNM1L, ICAM4, SAMD9, IFIT1, GFI1, SOWAHC, COXFA4

Column: 12931_2025_3332_MOESM6_ESM.xlsx-Sheet2-Column27
Genes (11): WARS1, NOD2, SLC30A3, CFTR, ATP5PF, IFNGR1, PDGFB, MXRA5, PTPN6, ATP1A1, COL4A1

Column: 12931_2025_3332_MOESM6_ESM.xlsx-Sheet2-Column28
Genes (11): ISG15, THBS2, ART3, VAMP3, SCARB1, IRAK2, SERPINB2, RETSAT, GZMB, IFI44L, TAP2

Column: 12931_2025_3332_MOESM6_ESM.xlsx-Sheet2-Column29
Genes (11): CXCL9, IL18, DOCK4, MGP, DST, KCNMB1, PARP14, CTSS, CAVIN2, ELOVL3, NDUFS4

Column: 12931_2025_3332_MOESM6_ESM.xlsx-Sheet2-Column30
Genes (11): TXNIP, ALDH2, NAPG, DECR1, TENT5C, CD47, ADM, CCT6B, LOXL1, CR1, IFIH1

Column: 12931_2025_3332_MOESM6_ESM.xlsx-Sheet2-Column31
Genes (11): PARP12, MAPK1, C2, GCH1, AURKA, THY1, KYNU, YBX2, REEP5, IRF1, ATP6V1G1

Column: 12931_2025_3332_MOESM6_ESM.xlsx-Sheet2-Column32
Genes (11): SPATA6, TAP1, NDUFA5, PTPN6, SIDT1, BST2, LPAR6, MRPS15, LAMP2, RAB9A, PTHLH

Column: 12931_2025_3332_MOESM6_ESM.xlsx-Sheet2-Column33
Genes (11): SLC38A3, ITGB3, TTK, ATP6V0E1, DHRS7, FZD5, CXCL9, CCL2, PSMB9, ARFGEF2, LGALS3

Column: 12931_2025_3332_MOESM6_ESM.xlsx-Sheet2-Column34
Genes (11): CTSH, PTGS2, ATP7A, HRH1, NDUFA6, ITGAL, CDKN3, IFI44, COL1A2, PHYH, SCGB1A1

Column: 12931_2025_3332_MOESM6_ESM.xlsx-Sheet2-Column35
Genes (11): USP15, DDX60, RPL39L, GZMB, SLC16A7, CCRL2, ADIPOR2, CD274, SLC25A20, ARFIP1, CXCL8

Column: 12931_2025_3332_MOESM6_ESM.xlsx-Sheet2-Column36
Genes (11): ARFGEF1, TAP1, BUB1, ACAT1, LY6E, RASGRP1, NOTCH4, RMDN3, CLDN8, HLA-DRB1, GAS1

Column: 12931_2025_3332_MOESM6_ESM.xlsx-Sheet2-Column37
Genes (11): ADAM12, EFHD1, CCL2, LGALS3BP, DGKG, COX6C, AP1G1, SQOR, CXCL9, MLF1, PTPN1

Column: 12931_2025_3332_MOESM6_ESM.xlsx-Sheet2-Column38
Genes (11): GCH1, CXCL12, SERPINE1, STRBP, PSMA3, CD302, MFN2, GAMT, SGMS1, HLA-E, MX1

Column: 12931_2025_3332_MOESM6_ESM.xlsx-Sheet2-Column39
Genes (11): NTM, HSPA1A, RIPK2, IFT88, CD63, DNAJB9, STAT1, P2RX7, DEGS1, CD40LG, TIMM17A

Column: 12931_2025_3332_MOESM6_ESM.xlsx-Sheet2-Column40
Genes (10): OAS2, MGST3, ATP5MC3, STAT1, FBN1, VPS4B, MAGIX, CCL2, ZEB1, TRIM21

Column: 12931_2025_3332_MOESM6_ESM.xlsx-Sheet2-Column41
Genes (10): HLA-B, ELN, CD207, SCARF1, TRIM14, ATP5MG, ATP1B3, PLAUR, GOLGA4, IL15

Column: 12931_2025_3332_MOESM6_ESM.xlsx-Sheet2-Column42
Genes (10): FBN2, PTGIR, ATP6V1D, HLA-DQA1, CD74, CELSR2, DGKH, IL15, CCNG2, KIF1B

Column: 12931_2025_3332_MOESM6_ESM.xlsx-Sheet2-Column43
Genes (10): WAS, ACTA2, UPP1, MTARC2, DLD, EIF2AK2, CCND3, IL15, NAPA, ABCG4

Column: 12931_2025_3332_MOESM6_ESM.xlsx-Sheet2-Column44
Genes (10): TSG101, BEST1, CMPK1, IGFBP2, FDX1, PSME2, BCAT1, EPSTI1, MRPL34, SLC6A8

Column: 12931_2025_3332_MOESM6_ESM.xlsx-Sheet2-Column45
Genes (10): GLUD1, MON2, ATP2B1, PKP1, GLMN, IFI30, HLA-DQA1, FMOD, COX7B, FYN

Column: 12931_2025_3332_MOESM6_ESM.xlsx-Sheet2-Column46
Genes (10): ZC2HC1C, ANP32E, APOL6, VIP, IL27RA, CD55, DBT, PARP9, COL16A1, COX11

Column: 12931_2025_3332_MOESM6_ESM.xlsx-Sheet2-Column47
Genes (9): CTSD, CSF1, YIPF6, SERPINE1, UBE2L6, NFKBIA, ITIH3, PFN2, SDHB

Column: 12931_2025_3332_MOESM6_ESM.xlsx-Sheet2-Column48
Genes (8): NFKBIA, SCAMP1, GRB2, TG, GRPEL1, OAS3, MMP2, TGFB2

Column: 12931_2025_3332_MOESM6_ESM.xlsx-Sheet2-Column49
Genes (8): UQCRB, BASP1, IRF8, RAPGEF6, STAG3, ROS1, CTSV, USO1

Column: 12931_2025_3332_MOESM6_ESM.xlsx-Sheet2-Column50
Genes (7): XAF1, COX7A2L, ATP6V1H, PDCD1, PLAUR, WAS, TAGLN

Column: 12931_2025_3332_MOESM6_ESM.xlsx-Sheet2-Column51
Genes (6): MACROH2A2, MRPS22, TMED2, CSF1, IRF8, IGFBP2

Column: 12931_2025_3332_MOESM6_ESM.xlsx-Sheet2-Column52
Genes (6): POR, LMAN1, RNF144B, STAT4, PRODH, SERPINE2

Column: 12931_2025_3332_MOESM6_ESM.xlsx-Sheet2-Column53
Genes (6): UQCR11, WARS1, CAP2, FGFR3, PVR, AP3B1

Column: 12931_2025_3332_MOESM6_ESM.xlsx-Sheet2-Column54
Genes (6): FAP, EMP3, ARF1, COX6A1, ISG15, KCND1

Column: 12931_2025_3332_MOESM6_ESM.xlsx-Sheet2-Column55
Genes (5): IL15RA, TOM1L1, CPB1, NDUFB3, COL5A1

Column: 12931_2025_3332_MOESM6_ESM.xlsx-Sheet2-Column56
Genes (5): AP3S1, COPZ2, COL8A2, NFKB1, ATP5PB

Column: 12931_2025_3332_MOESM6_ESM.xlsx-Sheet2-Column57
Genes (6): COPB1, BTG2, NDUFB5, CD55, MYD88, TIMP1

Column: 12931_2025_3332_MOESM6_ESM.xlsx-Sheet2-Column58
Genes (5): LCP2, PARP14, TPM1, UQCRQ, SCAMP3

Column: 12931_2025_3332_MOESM6_ESM.xlsx-Sheet2-Column59
Genes (5): HTRA1, NDUFV2, VPS45, CD70, TXNIP

Column: 12931_2025_3332_MOESM6_ESM.xlsx-Sheet2-Column60
Genes (5): GZMA, MRPL15, LOX, LY6E, YKT6
